Paper: PMC11353656
Source: Rummagene, which extracts columns of genes from supplementary tables. Genes are given as human symbols even where the study used another organism, and not in the table's order.

Column: genes-15-01104.nxml-Table_1-Gene_Symbol
Genes (7): CAPN1, CAPN3, CAST, GH1, LEP, SCD, TG
